Paper: PMC9268899
Source: Rummagene, which extracts columns of genes from supplementary tables. Genes are given as human symbols even where the study used another organism, and not in the table's order.

Column: fnins-16-882316.nxml--Disease_Gene
Genes (10): SOD1 FUS GBA1 PARK7 MAPT PINK1 TARDBP LRRK2 PRKN C9orf72
